Paper: PMC10358855
Gene lists read by software from the paper's tables and supplementary files (Rummagene). Names were converted to human gene symbols, whatever the organism studied; row order is not kept.

Column: fgene-14-1231707.pdf-4-Gene
Genes (6): IL6, ATG7, TLR4, FADS2, PTGS2, ADIPOQ

Column: Table4.XLSX-Sheet1-Unnamed_1
Caption: Click here for additional data file
Genes (15): CYP4F8, DUOX2, G6PD, CIRBP, ATG7, DNAJB6, PEX3, DUOX1, DLD, FADS2, TLR4, SLC11A2, PTPN6, IL6, TIMM9

Column: Table4.XLSX-Sheet1-Unnamed_3
Caption: Click here for additional data file
Genes (14): PTGS2, NEDD4L, FZD7, PROK2, AKR1C1, ENO3, ACSL3, AIFM2, RICTOR, PROM2, SOX2, CHMP6, CA9, ADIPOQ

Column: Table1.XLSX-Sheet1-Unnamed_1
Caption: Click here for additional data file
Genes (106): CDH1, ATG5, ABHD12, ELAVL1, IL1B, TF, INTS2, NQO1, SLC11A2, POM121L12, MAPKAP1, RICTOR, NEDD4L, MIOX, ADIPOQ, HMOX1, MLLT1, CISD2, MS4A15, IFNA8, PRKAA2, ATG7, TRIB2, MYCN, HILPDA, SMPD1, YAP1, NOS2, TFAM, IREB2, GSTZ1, PROM2, CP, MTDH, TOR2A, CD82, SLC39A14, SLC7A11, RRM2, ACO1, PEX3, FANCD2, HDDC3, DLD, ACSL3, CA9, TLR4, PTGS2, NUPR1, FADS2, IL6, AQP8, AKR1C1, SLC1A5, PROK2, RB1, CDC25A, NFE2L2, SOX2, CIRBP, HSPB1, PANX2, TGFBR1, LPIN1, NCOA4, PRR5, CYB5R1, IDO1, BRD2, CDCA3, BAP1, HSPA5, DUOX1, CISD3, TIMM9, DUOX2, AIFM2, CHMP6, KDM5C, FTL, FZD7, FURIN, TP63, PIR, CYP4F8, G6PD, PEBP1, PPARA, IFNA2, DNAJB6, MPC1, ATG13, KEAP1, SIRT3, RARRES2, ARF6, LGMN, IDH2, MICU1, MIB1, ALOX12B, ENO3, SREBF1, BRPF1, PLIN2, PTPN6

Column: Table5.XLSX-Sheet1-Unnamed_1
Caption: Click here for additional data file
Genes (102): PEBP1, CDC25A, TRIB2, PANX2, TOR2A, PROK2, SMPD1, HILPDA, MYCN, PTGS2, FZD7, SREBF1, SOX2, INTS2, CDH1, MS4A15, DNAJB6, AIFM2, MLLT1, IL1B, IREB2, BAP1, PIR, SLC1A5, AKR1C1, ENO3, PRKAA2, DLD, LGMN, CP, NOS2, IFNA8, SLC39A14, ATG7, LPIN1, GSTZ1, SLC11A2, IDH2, BRPF1, ACSL3, POM121L12, NEDD4L, ATG5, MPC1, ATG13, HDDC3, ARF6, NQO1, PTPN6, MAPKAP1, NCOA4, TLR4, NUPR1, HMOX1, CISD3, PROM2, CYP4F8, YAP1, TP63, FADS2, G6PD, PLIN2, CISD2, TIMM9, RRM2, HSPB1, ELAVL1, MIB1, SIRT3, TF, KDM5C, SLC7A11, TFAM, MICU1, AQP8, HSPA5, MTDH, FTL, FURIN, KEAP1, CHMP6, PRR5, PEX3, BRD2, IL6, CIRBP, IFNA2, FANCD2, RARRES2, PPARA, ACO1, DUOX2, ABHD12, CYB5R1, CDCA3, CD82, ADIPOQ, MIOX, IDO1, RICTOR, ALOX12B, NFE2L2

Column: Table7.xlsx-Sheet1-Unnamed_1
Caption: Click here for additional data file
Genes (24): TLR4, AIFM2, PROM2, FZD7, DNAJB6, RICTOR, NEDD4L, PTPN6, PEX3, FADS2, DUOX2, PROK2, SLC11A2, IL6, DLD, ATG7, SOX2, TIMM9, ACSL3, AKR1C1, ENO3, G6PD, CIRBP, ADIPOQ

Column: Table6.xlsx-Sheet1-Unnamed_1
Caption: Click here for additional data file
Genes (14): G6PD, PEX3, CIRBP, TLR4, DUOX2, DLD, PTPN6, IL6, TIMM9, SLC11A2, ATG7, FADS2, CYP4F8, DNAJB6

Column: Table6.xlsx-Sheet1-Unnamed_3
Caption: Click here for additional data file
Genes (13): SOX2, CHMP6, PROK2, ADIPOQ, RICTOR, FZD7, PROM2, ENO3, AKR1C1, ACSL3, NEDD4L, AIFM2, PTGS2
